Paper: PMC12607132
Gene lists read by software from the paper's tables and supplementary files (Rummagene). Names were converted to human gene symbols, whatever the organism studied; row order is not kept.

Column: 12879_2025_11958_MOESM1_ESM.xlsx-Gene-Additional_file_1_Butyrate_metabolism_related_genes
Genes (341): EIF4A1, CDK4, GRN, GAS6, RFX7, NR4A1, MBD4, ARID1B, ADH6, TARS1, FAIM, MAPRE1, OTUD4, CKS1B, DUSP1, GNPTG, PRDX1, TIMCC, GRIN1, CDK5RAP2, DRAM2, UBTF, S100P, MTR, NAP1L1, A1CF, TUBA4A, EMP3, TIMP1, ACAP3, SORBS2, ME1, CD300C, CYP4A11, PTGDS, NEU1, CTNND1, SBNO1, IL23A, VMP1, SERPINB2, ARHGEF10, FNBP4, PRKCB, ZFP36L1, DGKQ, TSEN2, NRAP, THSD7A, ENKD1, KLHL42, BCL2L1, FOS, MYH9, PHF10, XPOT, UQCRQ, PRKCD, IFIT1, ESAM, CHI3L1, ABCD3, EXOSC9, EXOSC5, IRF2, RBAK, PCNA, MT2A, PER1, ADIRF, ERCC2, CALCOCO1, ITPR2, FAM193A, DDR1, NAMPT, MTDH, COL6A3, PCBP1, STAT2, ALAD, LAD1, HSPG2, DEGS1, THRA, DIS3, KCNS2, SYNJ1, CXCR4, EXOSC6, PFKL, CYB5B, FABP4, PPIL6, IL11, HSPB1, CSF1, NCKAP1, SLC2A2, HSPA1A, ODF2, TBC1D23, SCAF11, TOB1, PSAP, RNF180, VEGFB, CHMP4B, G6PC1, MAPKAPK2, MGME1, ALDH1A1, ZFP36L2, TMPO, MLH1, ELK3, KMT5B, COX6A1, ST18, GSTP1, CYP1B1, AAMDC, TUBB4B, SRSF8, INPPL1, EXOSC2, NAALADL1, PAIP2B, PPP1R12C, RNH1, RNF141, DNAJA4, ICAM1, DLX4, UBE2V1, TYMS, GAA, SULT1E1, TIMP3, DSE, SESTD1, CDH11, FGFR4, CACNA2D4, DNAH17, MAPK4, GATA2, NCBP3, ALPK2, BTF3, RBMS2, MT1E, PCMT1, CSDE1, ANP32A, MYB, KAT7, CTDSP1, DCT, MAP1LC3B, ELANE, INPP5A, HMGB1, TRIM47, XBP1, IL6, ATP7B, ATP5F1D, EXOSC8, STAT6, SMC2, PLCB4, MTCH2, NCOA1, TGM2, KHDRBS1, AKT1, MBNL3, CHDH, HADHB, SLC25A16, RINT1, PYGL, MYL4, TOP2B, CAPN7, NSD2, MAZ, AGO2, POLR2L, TMSB4X, GABPA, POR, F10, NUCKS1, ABCC2, UQCRFS1, ZNF449, HNMT, MCAM, CDKN1A, ATP5MC3, CNKSR1, EXOSC3, PLCB2, MPDU1, AQP1, EXOSC4, SPOCK1, A2M, FSTL1, MDGA1, ID3, IFITM2, RPL41, NPC2, SCCPDH, TCF3, INO80D, CALML4, GDI1, TXK, HMGB2, LARP1B, EIF4G2, USP7, IFI30, ADK, GLI3, ACADS, CLU, GSTT1, ATP5F1B, RHOA, ACP2, MLXIP, GIT1, TP53, NUCLEOLIN, TUSC2, SAT1, SYK, ST3GAL4, GPRC5A, FBH1, NOS3, FES, NUCB1, BCL2L12, PCBP2, DCP2, SEC61B, PPP1R8, NFKB2, DDX21, ZFX, KANK1, PSMB5, IGF2, IGF2BP1, GRM3, PDPK1, HNRNPH1, CCN2, C7, RPRD2, GMPS, MT1H, DHX9, MSI2, FUS, CERS2, GADD45A, ZNF529, GGT7, SOS2, CORO7, EXOSC7, EXOSC1, USF2, ESYT2, MYO9B, CD82, STC2, ZNF367, PRKAR2A, NF2, ZFP36, RAB11A, EPHB3, GALT, CREM, CUL1, GTF2IRD1, HGD, RMC1, ATF4, YWHAB, BGN, XRN1, SMPD1, CETN2, NME2, DCP1A, NET1, MBTD1, ID2, CKAP2, FURIN, PAN3, MPP3, CDK6, CDKN1C, INPP5D, CDK10, MET, RETSAT, TIA1, AFF1, THBS4, ZNF148, ETS2, BDP1, ADSS2, PAF1, AFTPH, SMARCD3, UBR4, OGDH, DPP6, CDC20, SLC45A1, LUC7L2, CLCN3, GAK, RNF138, ISG15, H1-2, COL4A2, GLMN, ADGRB2

Column: 12879_2025_11958_MOESM2_ESM.xlsx-DEGs-Additional_file_2_DEGs_of_sepsis_group_and_control_group
Genes (103): DISC1, BCL11A, CNOT8, ZNF281, GNG10, SRXN1, TSC22D1, SLBP, EIF2AK2, CNIH1, EZR, MAN2A1, ELOVL5, ID2, SDHD, CDKN1B, FPR2, AZIN1, CD55, FTH1, ELMO2, ZFP36, LYSMD2, PRDX3, S100P, MYH9, GLG1, MIA2, RNF213, HBE1, STOM, MAP3K1, PROK2, F2RL1, STARD7, CEP350, CNBP, WARS1, TMEM43, MACF1, PGRMC1, KLHL2, ARPC5, PPBP, PARP12, IRF1, FRAT2, MORF4L1, ANKRA2, STAT1, GADD45A, CYBB, HEBP2, OSBPL1A, CD163, MAP3K8, OAS2, VNN1, NAMPT, RGS18, SLC38A1, EIF1B, ZNF148, LAPTM5, CYTIP, CLEC1B, ZFP36L1, CNEP1R1, ASAP1, CCNG2, MFN2, ZBTB16, TFG, TMEM71, DHRS7, CAT, STAT2, TUBB2A, CD93, POGLUT1, RNASE3, SUMO2, ADM, YBX1, KAT6A, TLR1, SRRM2, MMD, SLC30A7, LCOR, UGCG, RO60, CHD9, ACSL1, HMGB2, PAIP2, SDCBP, MX1, UVSSA, RAPGEF6, BTF3, SNX10, NFIL3
